Gene lists read by software from the paper's tables and supplementary files (Rummagene). Names were converted to human gene symbols, whatever the organism studied; row order is not kept.

Genes (167): CHD8, POLD2, HAX1, RHOA, ARID4B, EPS8, PSAP, DHX15, CIRBP, ATF2, ILK, S100A9, FERMT3, KCNJ11, ST13, BAG6, CDC5L, PLIN3, COG3, HPS1, HDAC2, AP3M1, CIB1, ACAP1, DNMT1, XRCC6, UTRN, OFD1, EEF2, EGR1, RNF31, JAK1, PCF11, DDX5, LAMA5, SUPT7L, CTDP1, TCP1, CHCHD3, INSR, PSMD7, SPEN, EHMT1, PSME2, NAP1L1, RAP1B, SRRM2, MED21, FYN, CORO2A, COG2, MAT2A, CDC16, XRN1, STAU1, RBM22, HIF1A, PDS5B, PPWD1, PSMA1, STX4, PRKAR2A, ZNF207, EXOC3, HNRNPA1, HNRNPA2B1, RTN2, COG8, NLRP1, HAT1, CSTF3, PIGH, SHANK3, VAPB, AP1G2, JADE2, CSDE1, SNAPC4, MDM2, PI4KA, SCYL1, SCYL2, EIF3M, CDC23, NFKB1, TRPC1, ACTG1, LENG8, PABPC1, MRFAP1, LARP7, PDIA3, AFG3L2, SRCAP, CIAO2B, POLR2C, RACK1, TP53, NFYC, MED4, LTB, STAT2, PSMA7, A2M, GOPC, PPP2CA, HTRA2, MED24, GRN, PYM1, CNOT1, EIF3G, HINT1, EPAS1, MDM4, EAF2, THRAP3, NCOA2, NFKBIA, GTF2I, HNRNPR, EIF2B1, TADA3, MED14, CHD4, RING1, LCK, SNRNP70, CANX, EZR, CTSA, TOMM20, NCOA3, MATR3, AP1B1, STAT6, ZMYM2, PKM, PINK1, GPS2, ZC3H13, NOTCH1, TUBA4A, TNKS, DDX28, SYTL3, ITGB4, NINJ1, FBLN2, BRPF1, STAT1, NEU1, ETS2, PAPOLA, GINS3, TRAF3, POU5F1, LGALS3, ASXL1, NQO2, SND1, CFL1, CCP110, TJP1, ATG16L1, IQGAP2, ANP32A
Column: Table_8.xlsx-corecomplex-Unnamed_1
Caption: dataset of proteins and the protein complex in which they participate is provided in **Supplementary Table 8**  Click here for additional data file

Genes (157): PSEN1, MND1, CCNK, RPS24, SNRNP48, HNRNPR, PTAFR, EVI5, TNK2, GTF2I, TBL1XR1, ITGB4, SSB, CENPQ, LAMC1, LEPR, NLRP1, RPP25, AP5S1, ACD, SCYL1, CALM1, TOE1, CTSA, FAS, PKN1, PPP6R3, TINF2, VASP, PRLR, CUL5, PSMC5, PROSER1, GNB1, PDXK, AKAP13, POP1, TYK2, N4BP2, PCGF6, ZFYVE26, TERF1, RNF7, RAN, CHCHD6, PLCB1, GNA11, CPSF2, XRCC3, SYMPK, ASB2, F10, FASTKD2, ANKRA2, AKT1, EPO, HNRNPA1, AURKB, LIN7A, CHEK2, ASB12, ASB7, INVS, CSTF2, CBX8, INSR, MICOS10, LCK, PSMD4, PSMC1, CALR, RPP40, PAX9, NEIL2, SETDB1, FARP2, COPS5, PRL, PAXIP1, MAP2K3, G3BP1, PRNP, CD81, AP5M1, ARAF, JUP, HOOK1, RINT1, YAF2, HSD3B2, ASB6, VCL, MICOS13, ITGB1, NASP, HMGB1, CASP1, ELOB, SYNCRIP, GNAQ, CENPS, EPOR, RPS15, SIN3B, MAPK14, POP5, TNKS2, NEIL1, AKTIP, CASP5, DEAF1, BCL6, RSL24D1, SAP25, ZNF281, ZRANB2, DDB2, GLB1, SPG11, AP5Z1, NRXN1, MCU, POP7, LYAR, NGF, EYA1, TBCE, SIX2, BSG, H2AX, F7, BIRC5, ZW10, BANF1, COPS4, ASB1, KDM6A, L3MBTL2, LTB, FIP1L1, APOOL, JAK2, RBMX, HNRNPH1, BANF2, COPS8, OPA1, DEK, INCENP, CDK12, H1-1, TF, AP5B1, MBD1, ISLR2, SIX1, CSTF1
Column: Table_8.xlsx-corecomplex-Unnamed_7
Caption: dataset of proteins and the protein complex in which they participate is provided in **Supplementary Table 8**  Click here for additional data file

Genes (1341): UPB1, IQCN, PFKFB2, COXFA4L3, ECE1, CD86, HEPACAM2, ADORA2A, RPS6KA5, MPZL1, NCALD, ICA1, TIMP2, MIA2, GYPE, PPTC7, PNP, CD2, YPEL1, GCLM, RNF144A, ADGRG5, PLPP2, SAP30, CD163, CTSL, HK3, PDGFA, TFDP1, OCRL, ZER1, MYOF, ENDOD1, FLT3LG, KAT6B, ANKRD35, KIFC1, HNRNPDL, GTPBP3, CACNA1E, AUTS2, LRRC14, LIPN, OPLAH, CD6, TFPI, CDCA7L, ZNF282, CREB5, NSG1, HDGF, ALKBH8, DGKQ, TRIQK, TOP6BL, CD55, CYB5R1, HVCN1, PAG1, ABHD2, ID3, EGR1, ZNF83, NTSR1, ZNF439, SLC1A3, TCTN1, ANKMY1, PRCP, ZDHHC8, ZNF256, NFXL1, MACO1, PLP2, METRNL, SLC51A, ZDHHC11, SQOR, ROPN1L, PAXX, AKAP19, PCSK6, SOX8, PPARG, GIMAP5, C2CD2, HNRNPH1, NUSAP1, RIC8B, NPHP3, EXOSC4, HES4, BRICD5, NEDD4, MMP9, CCDC14, HIGD1A, PAQR8, LILRA5, ARHGEF37, MAP3K4, PPP3CC, AMPD3, CDK5RAP3, LHFPL6, SEMA4A, PFKFB3, TGFBR3, GM2A, ZNF831, LRP3, GIMAP7, DNMT1, FAM111A, KIF5B, SWT1, FGFBP2, STBD1, RAB32, RAB12, POMT1, PNPT1, CCR3, COQ8A, RASGRP3, BCL2, NDRG2, DEFA1B, FGL2, KLRB1, SMARCD3, SLC45A3, BCL11B, RUNX2, PIK3CB, MAFG, CFI, MT2A, ZNF548, DIP2A, HOPX, ZNF395, NFATC3, TXK, CROT, ALDH3A2, KDM2B, SORBS3, SLC23A2, ALG13, TGFB1I1, SF1, L3MBTL2, FAM171A1, CXCR3, EIF4E3, PARP12, CDC45, VWA5A, TARBP1, IER3, EPHA4, GBE1, CAPZA1, RTN4, METTL16, CLDND2, RRBP1, CSF1R, ACKR3, SLC50A1, GPI, TIAM1, CYLD, GBP4, STAT4, CXCL16, SLC4A7, PKD2, CENATAC, ZDHHC23, ZNHIT6, BOK, POP5, MTMR3, ACAD11, UBALD2, SLC7A1, ORM1, C9orf40, S1PR5, ZCCHC14, G6PD, FOXC2, SLC41A3, RSRP1, PBXIP1, SIRPG, ANKRD34B, RASSF7, PRF1, URGCP, P2RY8, SMAD9, ADAM15, CD300LB, LDHB, LIME1, RHD, ETS1, DPEP3, MAOA, AGPAT1, MT1G, PNMA3, DACH1, GBP5, DFFB, CD4, TOP2A, TMT1B, C1QC, GLUL, IL1R1, MXD4, SPOCD1, CLIC3, B3GNT8, TLR7, FAM24B, PDZD4, HPCAL4, RALGAPA2, MMP23B, CD151, SLC2A14, RETN, TXN, SLC2A5, TLCD4, ABHD14A, CYP1B1, HSPA1A, PPP1R13B, ATP5MC1, ZAP70, GRN, CACNA2D2, AQP10, GBA1, AGTRAP, AIG1, LGALS2, MIIP, ANKRD36B, RPS7, TC2N, KLHL2, GPR141, CEP131, RDH13, MIB2, CAPN3, EXT1, ITK, NPIPA1, LAPTM4B, FGGY, DNASE1L1, KIFAP3, PRSS33, CEP85L, PLAAT4, ATOX1, NFATC2IP, SH2D1A, DEDD, RNF125, MERTK, CDC25B, LGALSL, RSAD1, DAAM2, ALOX12, BCS1L, UBALD1, LOXL3, DCUN1D3, RNF144B, ZNF431, TIMM10, REPS2, MCOLN2, SAMD3, ADARB1, ZMYM3, GSDMB, MGP, HECTD3, HSH2D, NUP160, PROS1, IQCC, STIM2, CD40LG, HABP4, RHCE, BMX, SNX3, ACVR2A, TAL1, MXI1, UBTD1, H2AC18, NECTIN2, HEATR6, DYRK2, BTN3A1, C18orf32, TMEM50B, CCNA2, TMEM268, MICU1, AGFG1, BAMBI, DGLUCY, HMBS, CD247, DOCK10, MARCO, APOBEC3D, GP1BA, VAMP4, TRIB1, STK11, CX3CR1, MID2, GAPDH, GALK2, GZMM, PARP15, RNF216, GNB2, CDC14A, KCNH2, LYSMD2, BBS2, S100A12, ANO10, H1-0, SCML4, FLOT1, CDA, ZDHHC9, DEFA3, PPP2R2B, PRAG1, PCED1A, ACVR1B, MRPS21, NR1I2, TAMALIN, KMT2A, SENP7, SLC48A1, TRAF7, CC2D1B, CYB5R3, IRAK2, CDK5RAP1, LBH, TRERF1, SLC6A9, ALKBH3, TYMS, PRUNE2, PGLYRP1, UBFD1, MACIR, SLCO4C1, CHST12, ZC2HC1A, CCDC102A, LPXN, MISP3, TLR5, CD1C, MSI2, DPP7, NSUN7, SLC26A8, DHX58, SLC44A1, BIN1, SPA17, TSHZ1, CARNS1, MAP1A, PASK, SH3GLB1, FCER1G, FBXO6, GGH, RASSF1, MAP3K7CL, DIDO1, FUT7, GFUS, ATP6V0E2, DYNC2I1, CCR7, CEACAM8, DOK3, ZNF683, PRKAG2, MAGEE1, ZNF266, FYN, CPNE5, FCER1A, CEP78, HACL2, GIMAP4, LEF1, FKBP5, TMTC1, PPIA, TBC1D4, FHDC1, GATA3, CTSO, RRAGD, TK1, KLRF1, ECHDC2, OAS2, EVL, GPR68, ITGB7, FKBP1A, PAFAH2, SIGLEC5, LY9, TMEM11, ZNF573, NKTR, ZNF69, PRR5L, ZDHHC14, NDUFAF1, MAD1L1, MT1E, KCNE1, OLR1, RRP1B, ZNF234, ZNF525, TOR4A, REC8, SMYD4, ANO9, PRKCH, LDLR, CLEC4D, RAB13, PTGES, ALB, CD244, C1QB, IFFO1, TSPAN2, C1orf116, SAMD14, CLIC4, MTHFD1L, UPF3A, RBBP4, TPM2, FCGBP, CD3D, PTGR3, NOCT, ENTPD7, IL7R, USP42, PRDM2, SERPINA10, CAMK1D, FAM89A, ZBTB16, SIPA1L2, FHIP1B, SULF2, CCL3, RAB6A, CRTAP, UBQLN1, CARHSP1, ADM, MMRN1, GOSR2, DUS3L, SLC49A4, KLRD1, TOGARAM2, LTF, CD1D, ZNF84, GPBAR1, HLA-F, DPEP2, FURIN, ANP32A, ZBTB25, GPR183, MPO, NMT2, TMEM204, TMCC2, SESN2, CITED4, TNC, PLEKHF1, PTTG1, ZNF30, TRIB2, FBXO30, EIF2AK1, ACTR5, MAVS, ELL2, KLHL3, STK39, SMPDL3A, RSU1, ESYT2, AMY2A, OSBPL10, VPS36, ATF7IP2, TNIK, GPR84, SIRPA, BEX1, BATF, TARP, RAB27A, CTRL, PTPN20, UGP2, SLC22A4, CA4, HYAL2, TSEN54, GYG1, OCIAD2, DRC2, PTPN4, BTN3A2, MAP4K1, DHRS4L2, HPSE, OXNAD1, POLQ, CRIP2, ROGDI, SLC66A3, JUNB, TFRC, MGLL, CYB561, PSG3, DEFA1, GNLY, MSRA, SLPI, DHCR7, CDC20, ZNF438, VENTX, NELL2, CD5, F5, BCORL1, CNTNAP2, TGFBI, RBPMS2, NCR3, NTN3, TP53I3, CMTM4, LIMK2, ALPL, IGIP, H2AJ, SH3YL1, IFIT1, KIF5C, GABARAPL2, PGM2, MGST1, BIRC5, LTB, RAPGEF1, MTX3, PARP14, HLA-DOB, ARL14EP, PPIAL4C, CDK10, ELANE, H2AC20, ANKRD9, ETNK1, SYNJ2BP, TAP2, MGAM, DDAH2, ENOSF1, CACNA2D3, PRC1, HPCAL1, TRMT11, HLA-DPA1, RIPOR3, HLA-DPB1, DEFA4, CD3G, SHKBP1, BBLN, AHNAK, BACH2, OR4K15, RORA, RIOK3, SERPINE2, PLEK2, SLC2A11, SFI1, CCDC88C, TTC16, CCM2, CTNNAL1, MCTP1, HERC6, RAB1B, CD177, CETP, CMKLR1, CAMKK2, SIRT5, MEGF9, CCDC146, HBM, BEX2, CAMK2N1, RAB3D, CDKN3, PNPLA1, RASGRP1, ABCB1, OIP5, ARL4C, PLCH2, ARG1, ATP9A, NLRC3, MME, HIP1, ATP8B2, RAB6B, ACKR1, CAV2, STK3, NRAS, SETD6, PRG2, NR3C2, STEAP3, GYPB, DLGAP5, NBPF14, NLRP1, XPO7, RHOBTB1, CTSE, NBPF11, TDRD9, DESI1, UBASH3A, SPTA1, MATK, CRAT, IL4R, CAPG, PKM, RFX5, ACYP1, PI16, SERPINB10, LPAR6, ITFG2, SLC22A23, RPL15, HDAC4, CD74, TRAF5, KIFC2, FASTKD4, VIPR1, TPM4, TM4SF1, DNAJC30, ST3GAL4, ESAM, CPVL, NEMP1, SDHAF3, DAP, ZNF329, STX2, TREML1, ZNF248, SMARCAD1, FAR2, PTCD2, COL6A3, RHAG, CDK5RAP2, CD28, ABCB6, GINS2, TBC1D31, TRAPPC2B, CD8A, BCAS4, AHSP, PARVB, CACNG6, PCLAF, PHF19, QSOX1, SLC30A1, CLEC4E, TTC3, TACSTD2, SMDT1, FOXC1, CEACAM6, ARK2C, TMEM181, EHD3, LRCH4, RUNX3, LCK, LTB4R, ABCA13, PEAK3, OSCAR, ASPSCR1, SPOCK2, HLA-DMA, ZMYND11, CGAS, HMGB2, CEL, GDF11, ACVRL1, ART1, ZNF302, PDGFC, PIK3IP1, PYROXD2, THEMIS, RDH5, PTGDR, CD82, RECK, DENND1A, NBN, SLC39A8, MS4A4A, ANXA2R, RTP4, GUCA1B, CASP8, ADORA2B, PHGDH, GPR162, MAPK14, TARDBP, ATL3, ARL4A, ZNF213, ERMAP, WDR36, TAF1C, DYRK3, ABLIM1, TYSND1, HLA-DRB4, TRIM44, LANCL1, ICAM1, SLC9D1, IFI27L1, SIGIRR, RPGRIP1, RBM43, RAB40B, KEL, OSBPL3, FGD4, ST6GALNAC3, GTPBP8, TIFA, DNAH1, SIL1, PRTN3, EPOR, PDLIM7, PVRIG, HP, PPIAL4G, IL2RB, CLEC2D, IL32, IL18RAP, SELP, ANK1, GP6, SARM1, STARD8, N4BP2L2, ZNF529, CRIP1, BAG6, LRFN3, GPER1, UBE2C, NDUFAF3, KREMEN1, SNX29, BST1, ADNP, TCF7L2, ZNF514, FBLN1, TBC1D7, WIPI1, PECR, CST7, H3C4, ERLIN1, IL12RB1, XPO4, PLSCR1, FAH, ADHFE1, CCPG1, IL1RAP, TMEM169, PIK3AP1, TNF, MAP3K14, CENPW, XK, METTL17, SF3A3, MMP8, CORO2A, PADI4, JUN, C1GALT1C1, CD52, LRIG1, GOLGA8B, TP53I13, CMTM5, CCL20, CLSTN1, DDIAS, ACACB, GAL3ST4, ECM1, OGT, SEMA4F, IL16, MPPE1, HEMK2, TLR2, MPRIP, AIF1L, THOC1, LYAR, ITGB3, SLC24A3, TGM2, KIF20A, PYHIN1, LILRA3, JADE2, SRSF5, SRFBP1, PLEKHB1, PLBD1, SGK1, UPP1, CYSTM1, ZNF789, NFIL3, RFESD, TAGAP, MAP3K20, APMAP, RTN3, ZNF346, AZU1, ESYT1, COL17A1, IDUA, RNF123, SKAP1, CTSH, SLC25A23, PCTP, LRRN3, PCOLCE2, RBMS1, ZNF823, CCR6, CD79A, RNASEH1, STXBP2, TRANK1, ECI2, HRK, LILRA6, SBK1, RTN2, RABL2B, STMN3, MAF, TDP1, GATA2, KANK2, ITGB5, CD3E, STAT1, PPDPF, KLF12, BCAT1, PLOD2, LHFPL2, ANKRD20A1, GAS6, MUTYH, INPP4B, ATP8B4, ADA2, YOD1, PSG9, GLT1D1, TMEM167A, SLFN5, FCAR, ENTR1, IFFO2, H2BC5, OSM, HBEGF, PSAT1, C3AR1, GZMK, GRAP, ADRB2, ZDHHC3, HMMR, SORT1, CLEC1B, TTYH3, TPST2, ADGRG1, TYW3, SLC2A3, CCL3L1, LRG1, NHS, CCNB2, OSBPL5, ERO1A, CAV1, DENND2C, MYBL1, CUX1, PPM1F, HSPA1B, TFDP2, OAT, SPCS3, GSN, HK2, JAZF1, FNBP1L, CAVIN1, TSPOAP1, CMBL, TUBG1, ILK, CCL5, ZBTB42, BCL9L, TRMT13, DRAM1, BPI, PLAC8, TTC27, EEIG1, SNRNP70, SLC38A5, HLA-DRA, NQO2, CALD1, HAL, STOM, MT1A, GRK6, KIF2C, FCMR, CBS, ZNF559, CA5B, JMJD6, SLCO4A1, SAMSN1, SRPK2, KAZN, GSE1, EHBP1, SLC36A1, MAN1A1, SMOX, PATL2, CHN2, NCKAP5L, PML, TOR1AIP2, ITPR3, TRIP13, FHL2, UGCG, LRRFIP2, CARD16, ELP6, CR1, PRP4K, HLA-DOA, CCDC34, TNIP3, LPIN1, AURKB, PNKD, ALDH1A1, IL18R1, NFIB, PTPRF, SUCNR1, GOLGA8A, RIT1, MRI1, SLC26A6, CABIN1, JUP, CIITA, PTMS, SLC38A10, PNISR, ITGA2B, HEXD, ZNF337, ETS2, HLA-DMB, CYBB, TTC19, LMNA, ARHGEF12, UAP1L1, NEK8, ITGAM, AMOT, ABCC4, LEPR, RNF187, CNIH4, MCEMP1, SYTL2, PGAP3, DUSP8, DNAJC5, BTN3A3, EPHX2, AURKA, RSPH10B, CLYBL, HACD1, OLFM4, FBXW2, CD7, IRAK3, FAM43A, TNFAIP6, IL1RN, FAM117B, ATP11B, PPM1N, IDI1, CENPM, SLFN13, ANKRD22, GZMA, SIRPB1, TP53I11, ASPM, ATG9A, SOCS3, KIF1B, EPAS1, ALCAM, PCED1B, AXIN2, RPL13A, SERINC2, H2AC19, SDHC, CISD2, MTF1, TSPO, GADD45A, SLC22A15, ANXA3, XAF1, RALGAPA1, LTBP3, RAB3IL1, CKAP4, CYP4V2, CLEC7A, ARF4, NR2C1, TENT5C, JMJD7-PLA2G4B, HDC, RGS12, TPX2, DYSF, CEP55, NAAA, TRABD2A, RAB20, NLRC4, IFIT2, MYL6B, TPM1, FUBP3, EOMES, GALT, CSTF3, SLC7A6, MEGF6, SUGP2, SULT1B1, PTPRCAP, ADGRG3, ARHGAP18, CMTM8, MELK, ELF2, VNN1, BEND7, GNA15, ADAM28, ALOX5AP, DYNLT5, KIF15, SLC37A3, B4GALT4, ZFP82, TTK, DNAJC3, SLC25A40, DMAC1, ZNF589, SLC40A1, MZB1, PKIA, PSTPIP2, RABGEF1, SFXN1, SERINC3, SERPINB1, GZMH, CFAP410, CD27, CENPN, PLEKHA1, CLEC5A, PRKCQ, PIEZO1, BUB1, MTHFD2, PDSS1, PGD, GYPA, PLD1, PYGL, TCF7, KIF14, P2RY10, ST3GAL5, AP2A1, CRYGS, MAN1C1, ZSCAN18, LUC7L3, SYN2, DSC1, TPST1, UHRF1, KCTD21, CD24, CEACAM1, S100P, SLC38A1, SH3KBP1, PPP1R3D, HBE1, CCDC50, FNBP4, C19orf38, SLC9A5, VAT1, CDKN2C, AGAP1, CBLB, GRB10, CD36, PXK, GNG5, DDX55, TEX2, MS4A3, P2RY1, ZNF827, LFNG, SIAH2, RTL6, CXorf65, SPTB, HIF1A, NME4, POGLUT1, METTL9, SHISAL2A, GRIP2, LCN2, WDR33, ECHDC3, CCDC66, NPRL2, SH2D1B, ZDHHC19, CREG1, G0S2, ACER3, CD96, CDCA5, SLC1A5, SERPINA1, DTL, SPDYE1, RGL1, WDR75, MCTS1, CDK14, FAM20C, CTSD, MCUB, MUC1, TSPAN14, GFOD2, CDH6, GBGT1, MARCKS, PDZD8, PRSS23, SDSL, LLGL2, TCN1, TSPO2, SNRNP200, ATM, LRRN1, MYL9, CA1, NAIP, MANSC1, TCEA3, LDHA, OSBPL7, RGL4, POR, LRATD2, AGAP6, CD160, FAM50B, SLC7A5, PADI2, TCEAL9, MSRB3, ADGRE3, SLC2A1, OLAH, TRAF3IP3, ITM2A, RADX, DENND11, GPR160, GPAT3, LIN7A, GPR18, BCL2A1, PLCG1, KLRG1, ANKRD33, ACSL1, KRTAP19-6, GCH1, RPL22, SIGLEC9, NCAPG, EXOC6
Column: Table_10.xlsx-Sheet1-Supplementary_Table_10_List_of_Differentially_expressed_genes_in_KP_positive_sepsis_patients_along_with_P-values_and_fold_change_FC_as_retreived_from_GEO2R
Caption: as differentially expressed genes (DEGs). The above-mentioned cut-off yielded a total of 1413 DEGs (**Supplementary Table 10**)  Click here for additional data file

Genes (1797): PREX1, DCHS1, ZSWIM9, TBC1D9B, RNF216, PARP4, TRIP11, RNASE1, HCFC1, CST7, ARFGEF1, MYO9B, RIDA, APIP, CNOT3, VPS37C, NCOA1, RABGAP1, SNX7, DHX15, CCN2, DBR1, EPS8, PPP3CC, CLEC10A, TUBB4A, PLAGL2, DEF6, CDK5RAP3, NQO2, CATSPERE, CD8A, PIK3R1, ADAR, DDX60, RNF130, OS9, CR1, AFG1L, JTB, TCIM, PLSCR1, KEAP1, HOMER3, ZBED5, SETMAR, ACAP1, PCBP1, NEU1, BCKDHA, SLIRP, KLF6, TPT1, SEC11A, SHARPIN, MLXIP, CDIP1, MYO1F, FEZ2, NCOA6, CASP8AP2, HLA-C, VMAC, KDM5C, MIDEAS, RAC1, LILRB2, AHCTF1, ARAP2, ACOT9, YBX1, TES, CHLSN, DDX17, UXT, SLC39A9, GRB2, RUMY1, PSMD7, SYTL3, SERPING1, FCGR1A, POT1, HIVEP1, ARPC2, CCDC57, MYLK, HSP90B1, ZNF75D, CBLC, MPHOSPH9, NBR1, ILF3, PICALM, PDIA5, PDCD6IP, STMN1, CYLD, MAPK1IP1L, SFT2D1, FEM1B, ITGB4, SIX5, TRIM41, PRDX6, ODF2L, TUBGCP3, LENG8, PUM2, SAMD9L, ARRB1, CHD4, PRPF38B, DXO, LCMT1, RRAGC, PRPF8, ICAM2, CORO2A, PABIR2, HNRNPL, CLINT1, ZFR, GRK3, HPCAL1, SAV1, PCM1, TWF2, PREPL, PARD3B, PTH1R, C2CD2, PPP1R15A, CEP57, AP1G1, FBLN2, LARP7, ANKRD36B, BLK, ID3, PEX5, SUN2, NBAS, PRR22, BRD2, BCL11A, DMTF1, TCL1A, LAG3, UTP11, ZSWIM1, ARHGAP27, COX20, HFE, RNF126, HINT1, FCHSD2, VPS35, EFTUD2, CSE1L, SEMA4D, JCHAIN, MARVELD2, KLHDC2, TSC2, TRIM22, GRAP, NUP214, DDX56, ZNF160, SPTLC2, SMARCC2, AHR, BICRAL, CCL4, SF1, LMNB1, ZNF664, SDHA, ZNF227, CYTIP, SERPINH1, SMG1, AHCYL1, DCAF6, PLN, NUTM2A, ARFGAP3, NCOR2, NUP98, EIF4E2, TMEM140, CHTOP, ZNF544, PRP4K, ZFP36L1, IQGAP2, CTBS, LYN, IFT57, ACSL5, ADAMTS1, DENND1C, IGFBP3, ABLIM2, EIF3D, NACA, PDE4DIP, PEAK1, JUN, NELL2, TSC1, PDS5B, SEC31A, IFI16, HIF1A, DEK, CALCOCO2, TASOR, MAPK14, PSMD13, SPEN, MED4, RILPL1, GOPC, PITPNM1, MMP9, IL32, KLRC3, ACY3, SETDB1, ITPR3, SHMT2, ETFB, RPH3AL, ETFDH, SLC7A2, CYTH2, HNRNPM, EGFL7, PLIN2, PIK3R4, TRPC1, FHL2, TLK1, ACKR3, ANXA11, EED, AMDHD2, KPNB1, SLC27A2, TTC24, PRKD3, RBM39, GBP3, MYPOP, APOE, OSBPL9, ACBD6, DDX5, IRF9, TST, EEF1D, MBNL1, SIGLEC6, RPN1, PHTF2, RTEL1, CEP63, EIF4H, RASIP1, FAM222B, TMF1, RBM6, HNRNPH2, PLIN3, KANK3, EHBP1L1, RUNX3, C4B, TRAF3, MGLL, CCN5, TERF2IP, PLG, PRPF40A, NFYC, TNFRSF1B, PLA2G7, WIPI2, FOXP1, ZNF518A, FCMR, SNAPC4, COG3, WDR88, EDRF1, PSMB7, TIA1, THEMIS2, IPO8, MACROH2A1, JAML, C1orf174, CD5L, FOXK2, ZDHHC21, BCL2, AREG, TRAPPC8, EXT1, URI1, TMEM150A, TBC1D5, PXN, PTGR1, CD1C, DAG1, CEP85L, CYP4F3, GBA2, ZNHIT1, LARGE2, KMT2E, ZC3H13, CCNB1IP1, RASA1, STAU1, HBA1, FYCO1, ELF2, BMS1, SREBF1, PRMT3, ZNF627, SRSF5, ST13, RASGRP3, WDR43, DCTN2, ERP29, COG8, LTB, MAT2A, COL12A1, ADSS2, ARL6IP4, NR1I3, ANXA2, GPR183, PDIA3, HMGN2, STT3A, ST6GAL1, RRAGB, TJP1, PRDX4, GBP2, PRDX3, HNRNPA2B1, PLSCR4, SERF2, MYL12A, SLTM, ARRDC3, GCN1, KDM7A, SBNO1, WDR33, STAT2, RASSF3, RILP, NINJ1, CCDC88C, RNF166, SLC12A6, TMBIM4, GDE1, DNM2, GDPD5, CCNL1, CORO1A, MGAT5, SIGLEC11, AP3B1, ADAM15, NXNL2, WNK1, ZSWIM8, MSN, PSMC2, TCF21, IER2, LTBP4, ATRAID, CMTM6, ZHX2, TLR4, LY75, ATF2, DPEP2, HDAC6, CDC73, APOBEC3C, YWHAZ, REXO4, B4GALT3, IRF4, ZNF646, NR1D1, CCDC90B, ASB3, MAGEE1, RAB6C, DESI1, GBGT1, CPT1A, SH3KBP1, SPAG9, ITGAX, PUF60, PEX14, SLC5A1, TRIM14, EIF2AK3, EIF3M, FRYL, HMG20A, CEP89, PIBF1, TRIM23, AKNA, PLEKHG5, DAZAP2, ZNF791, CALR, NAT8, IGFBP7, UPP1, ELAVL1, RNF44, TAX1BP1, BRIX1, HLA-DQB1, PSME1, ZNF345, PMP22, SNRPB, GALE, RELCH, EWSR1, SLK, EIF2AK1, VCP, SMARCE1, FERMT3, MKNK2, TRA2A, CEP128, PTPN13, CTSB, CSF1R, MX1, ZC3H7A, VWF, HCAR3, IQGAP1, RTL6, ZNF318, CDC37, MBD6, BAG6, ERI3, CCL5, SRCAP, IDH1, CSTF3, EFEMP2, SPPL2B, RNPEPL1, CIC, BCLAF1, LCK, ANXA6, VPS37A, G2E3, NIPBL, ZNF711, ARPC4, FNBP1, ASXL1, TRIM52, GPBAR1, STAB1, CYFIP2, CANX, RBM4, IL2RG, LDOC1, HMGXB3, ZMYM2, IDO1, TCIRG1, SEC11C, PPBP, PFKFB2, UFL1, ALDH2, GTF2H2, ZNF521, ACOT7, LTA4H, STX18, ATP6V1H, SIGLEC7, NR2F2, RIOX1, NPIPB15, ECM1, AHDC1, SCAF4, RBM33, FCGR2B, GLG1, FCHO1, ZMAT1, PPP1CB, STX16, RILPL2, HYAL2, IWS1, CACNA1F, NFE2L1, PRKAR2A, AXIN1, SLC14A2, ZNF24, ELF4, UPF2, SUPT7L, GRIPAP1, NBEA, ACTR3B, TRAF3IP3, FAM3C, LRIF1, BUD23, PSMB8, HMG20B, DENND3, CERT1, DFFA, STAT1, SNAI3, SDC2, BAP1, IFI30, KHSRP, PPIB, LSM8, GPR174, HDAC4, STX4, EZR, LCP1, EPAS1, ERO1B, RTN3, PPP2CA, NFATC2, RABEP1, CIAO2B, NHERF2, ARMCX1, RBM45, ARHGDIA, HTRA3, PTPRB, HNRNPR, HLA-B, SFSWAP, NAIP, CTSL, NAALAD2, GPS2, LDB1, CHUK, SLFN5, NUP42, ZNF277, PDLIM5, SMOC1, NFAT5, CDC123, CD46, LPXN, HNRNPU, TM9SF3, CUL5, STXBP3, BIN2, RB1, AP3M1, HNRNPA1, PRKCB, PAX5, F10, RERG, ASXL2, PIK3C2A, MS4A1, WDR6, PSME2, ACTA2, AHNAK, PJA2, RSF1, YWHAE, BCL2L1, MED24, AMPD3, USO1, PKM, KRIT1, SYNGAP1, EXOC7, MAP4, HLA-DRB1, ILK, RNF31, XRN1, VPS39, CIB1, COL4A2, COL1A1, GATM, CHD8, PPT1, CNN3, CALCOCO1, ZMIZ1, IMPDH1, AFG3L2, CSF1, CNOT10, GDI1, SUMO2, SBF1, EIF4A2, IGF2BP2, TANK, HNRNPDL, MYH9, EIF2S3, PLA2G4B, GAS7, ITGA1, GTF2I, ING5, RAP1B, TTLL3, COL1A2, TMEM120A, SPARC, SAMSN1, PTAR1, ORC3, DNMT1, PDK4, NSD1, STX8, LRP1, RBM22, NUP155, TRIM26, ZC3H3, EIF1, BCAP31, STUB1, CWC15, TAGLN2, NID1, PGK1, SFRP4, DPM1, OFD1, ALYREF, CTSC, STAU2, PCYOX1, PAPOLA, PSMA1, VPS29, ACYP2, MED12, HDAC11, DOCK5, BICD2, MTMR3, SRRM2, RNF149, NCF2, CD207, BANK1, CCDC122, PAIP1, COPG1, SND1, LRCH4, GMPS, CBFA2T2, DECR1, EGLN1, IFNGR1, SGTA, USP28, SLC25A1, ZHX1, SRGN, CSNK2B, COL16A1, GRN, RANBP2, ANPEP, TNFSF10, TMEM33, ALG3, TCP1, ADGRE1, IFIH1, EPPK1, PSMA7, LMO2, TXNDC5, NDEL1, DVL2, SPHK2, CXCR2, FKBP8, HNRNPA3, CAVIN2, VEGFA, NKTR, PIP4P2, MLH1, CSTF2T, CNN1, ZYX, TNRC6B, AKR7A3, RTN1, TRIM11, RNF125, NMI, ISYNA1, KAT6B, SF3B1, WWP1, HAX1, ENG, A2M, HSPB1, ATXN2, PALLD, RABIF, IGBP1, CD55, NFKB1, MARK3, NKD2, NUDT21, HSF1, COL6A1, TBX6, NR5A1, MGA, PSMC4, TEF, HELZ, SNX6, POLR2C, ENPEP, PSD3, ZNF483, ADD1, SSUH2, TXNL1, STAG1, KL, BCKDHB, ZFYVE16, SLC16A1, TMTC2, ECI2, RTTN, COQ8A, TRIP10, GGA2, COG5, FARP2, TRIM7, MAGED2, HDAC2, TFG, KASH5, TTC3, KSR1, TBC1D23, TAPBP, CLPX, ECH1, MAP3K15, SRSF6, AFTPH, TSNAX, TRIM27, CNOT1, MAP4K4, MPDZ, CARD8, DHX38, VWCE, MAGT1, GIPC1, RARS2, ETFA, ITGB2, DVL3, PNN, ZNF665, IFITM1, ELMOD2, NCOA3, A1CF, H6PD, IGFBP2, TSC22D2, CDC42, AQP3, IREB2, PLVAP, RGS3, ZBTB1, ATIC, P3H2, EIF3G, PTK7, SNRNP200, MRC1, TFIP11, CDC16, GLYR1, LRBA, PRAM1, YME1L1, SIVA1, HIPK3, BIRC2, RBP7, SP1, DHRS3, FCRLA, UBXN4, WDR59, TSC22D3, TAX1BP3, POLD2, OTUD5, CCDC32, CLIC1, CAPNS1, NRDC, GPR108, HMGB1, COL6A3, ATN1, ZZZ3, CCDC68, NRCAM, FH, ZNF100, PPHLN1, TXNDC11, MED23, HGS, ECD, THRAP3, LGALS3BP, PPFIA1, ARHGAP45, SSBP2, SORBS2, AKAP13, HLA-E, CIRSR, WDR13, NFE2L2, CIZ1, STAT6, MVP, ANAPC16, DOCK11, DCTN3, ZDHHC3, LRIG1, TUT4, NBEAL1, PECAM1, STK17B, PPRC1, CDC5L, SLMAP, CTSS, RHOA, SIKE1, MACF1, MIB2, PBX2, DYNLT1, SMARCA5, RBFOX2, ADAM10, MPV17, F11, ZNF354B, S100A13, MAP3K6, ABCC3, LMBRD1, MIMS1, MCFD2, CXCL1, FAM110B, TYROBP, TKT, MED14, ZW10, ALDOB, INTS9, NPM1, CCNI, ETS2, ARID4B, DDT, STAM2, GPR34, RAB29, HMOX2, AKT1S1, FBXO9, SMARCC1, PCDH12, FOS, EPB41L3, SNRPF, CHI3L2, IL2RB, FUNDC2, INF2, POP4, PTPRH, MFN1, MCM3AP, CPM, ACADM, MEGF8, EPB41L2, FLI1, RAB34, HLA-DPB1, SORL1, SNX5, CLPTM1, PHLDA1, LMNB2, MEF2D, HIVEP2, DUT, GORASP2, CHD6, CD74, JADE2, CAV1, TCEA1, BCL6, TP53, WWTR1, TMEM230, WAC, HTRA2, DPY30, CD4, DUSP1, TAF15, DDX19B, ZNF516, SPAG16, NOP53, CST3, PDZK1, RBPJ, MRTFA, ITSN2, FGF1, RAP2C, GET4, ZNF655, TJAP1, CD37, VMA22, SCYL2, JAG1, ASH1L, DEF8, MADD, PPM1A, LDHA, ECPAS, EAF2, CPEB4, PTPN21, INSR, SKI, ARHGAP30, ATM, DYNC1H1, PTGER2, ITGB1, TBX2, HLF, LARS1, RABGAP1L, MAPK7, OTUD1, JAK1, IKZF3, PRKCH, SF3B2, EVI2B, PRKAR1B, XRCC6, FCGRT, TCF7L2, ZNF804A, YIPF6, SPECC1, IL18BP, DYNLRB1, RESF1, HSPD1, PATJ, CTNND1, WHRN, ACO1, TXNRD1, AP2A2, CDK14, ERP44, KCNJ11, LDHB, CSDE1, PCYT1A, FBN1, MTIF2, PPP2R5B, FKBP5, APLNR, VASP, RPA4, POLR2A, WASHC2C, HMOX1, LUC7L, PROS1, CAT, GINS3, MPEG1, SLX1A, UCKL1, FCHSD1, NFKBIA, VAPB, AAK1, CTNNB1, B2M, SH3GL1, GCC1, VPS53, MORF4L2, HMGCS1, KRCC1, PPP5C, CEP85, CPSF6, ZNF292, TG, EEF1G, CREG1, TMSB10, ARSA, ITPRID2, HELLS, MDM2, DALRD3, TAF6, NR3C1, SON, N4BP2L2, JPH4, SZRD1, C19orf12, PSMD1, PUM1, GNPTG, USB1, TNRC6A, IKZF1, RAPGEF6, MYL6, SAMD8, RAB27A, ARL6IP6, SRRT, R3HDM1, NOC2L, COL3A1, DPP7, TRIP6, EIF3C, AMBRA1, SCYL1, IFT172, BRPF1, CBFA2T3, ANKRD12, PDLIM7, KIAA2013, TAF9, CEP162, GEMIN5, TMX3, TRPS1, IL10RA, PCNX4, ZEB2, HDAC3, TEK, LIMD2, CLNS1A, CTSK, PA2G4, EMILIN1, KLF15, SHLD2, BTAF1, CHSY1, VHL, CCDC170, PIGH, TMX1, CUL1, ATF6, PNKP, RAC2, TTC21B, GLUL, MMP2, FIP1L1, ZNF445, HAT1, IFT20, YAF2, ZAP70, VTN, HSPE1, PRPF18, BSDC1, PSMA3, DAAM1, MAPRE2, CTSA, ZNRF2, TIAM1, SRI, LRRK2, RAI2, FAAH, FES, HSD17B14, ABI3BP, COL14A1, SRSF1, TMCC3, METTL22, SEC14L1, KDM2A, CNTRL, NLGN4X, G3BP2, CAPZA2, USF2, NPHS1, TXNIP, NFE2, MRFAP1, CYP1B1, ZNF639, MBNL2, NAB1, NDRG1, ZBED4, UROD, MYO18A, TRAP1, KLF10, GABARAP, MAPRE1, OGDH, SERTAD3, PTGER4, OSER1, DDX39A, COL4A1, PFN1, SULT1A1, USP9Y, EEF2, ADPGK, SPATA31G1, PABPC1, LRRC37A2, QRICH1, TRIM65, ZFP36, PLK2, TRIP4, RNPC3, H1-10, ANKRD35, PIK3R5, TMBIM6, TRMU, RAB18, MTMR2, NRBP1, ECE1, C4A, FBRS, DDX23, RANBP1, BRWD1, CTSD, SMC3, EPHB6, FYN, C1orf50, SF3A1, NT5C2, LSM1, THADA, LAPTM4A, ZNF326, ZBTB35, CD6, ALDH16A1, BCL2L13, ARGLU1, WDFY4, EIF5, ANKRD11, CEP135, GANC, SLC4A2, GGT6, PAH, UTP4, SUGT1, EOMES, FUBP1, ANP32A, COLGALT1, TOPORS, PLRG1, NCOA2, RACK1, GPS1, RBM47, PCK2, CPVL, CCDC18, CTSO, ZKSCAN5, ACLY, CTCF, TUBB, YY1AP1, IPO13, USP54, VPS25, ARLN, SPOCK2, SERBP1, HPS1, ANKRD36C, NAP1L1, HERC1, CD164, SEC24C, NBEAL2, RING1, MGAM, PITPNM3, INMT, ATP5MK, FNDC3A, ESR1, PCSK6, SREBF2, ZNF687, LRRC45, DPYD, FYRD1, HDLBP, VAPA, MDM4, EFEMP1, TOX4, ATXN2L, CTDSP2, DHX32, NLRP1, YIPF2, AGPAT3, PPWD1, DDX28, MATR3, CADPS2, SRSF3, RPE, BAG1, DNMT3A, NAGK, GUCY2C, LGALS3, TGFB1I1, PSAP, RFX5, MOB1B, ELF1, EGR1, NCOR1, SUPT6H, TENT2, SDCBP, TSPAN3, HGSNAT, ALDH1A1, R3HDM2, TADA3, WAPL, CIRBP, SHROOM1, ANXA7, CD22, ENGASE, GPX3, MBD5, FCGBP, PTPRC, RMC1, HNRNPH1, DDX6, MED21, DENND4B, LTF, RIPOR2, ZBTB45, SYVN1, ACOT13, ELL, NME2, SART3, PLEKHA1, CXCR5, GZMA, RTN2, SVEP1, E2F4, PLSCR3, NARS1, PRF1, SNAPIN, GDI2, DRAM2, GATA2, IMP3, UPK1A, ARF1, NTN4, TSC22D4, VARS1, CCN1, CPAP, NAA25, ADCY4, AK2, ORAI2, ACTG1, ACSS2, ACTR3, ETV6, ENKD1, AAMP, LIMCH1, MS4A7, MTMR12, ARIH2, BGN, BNIP3L, CSNK1G2, XRCC3, CDK7, STAT3, APP, LMO4, BTBD2, XPC, RREB1, CEMIP2, EPS15L1, AREL1, PTGES2, ALG13, TLE5, TNKS, AS3MT, SLC38A5, SYPL1, CRIM1, GCC2, DDAH1, TTC7A, TPP1, C1S, ZDHHC5, TRIM47, WDR45, JUNB, SLC2A3, RPA1, MKKS, TCEAL1, ZNFX1, CAP1, STT3B, SDK2, HBB, MEIS1, BLTP3B, FHIP2B, PMFBP1, SSB, ZNF207, POGZ, PAN2, EXOC3, RNASET2, POM121, CES2, N4BP2, SP3, PAXX, EHD4, PRPF39, CCDC17, GTF2F2, FILIP1L, KAT14, TRIOBP, ARHGAP29, PLEC, CEP112, MNDA, PYM1, EIF4A3, HNMT, PHF21A, NUP62, KHDRBS1, SARNP, MTBP, NEDD9, UTP3, KRI1, ZNF586, CHRD, LILRA4, SLIT2, SFPQ, ZNF26, HLA-A, TRIM37, FBXL5, ATXN1, CWC22, KLRB1, TEX2, CCNC, SELPLG, FNDC3B, PLXNB1, EVI2A, LRRFIP2, FBLN1, ZMYND11, MRPL1, CFL1, STOML2, FAM9C, ARHGAP1, ITGB3BP, ELOB, SRP9, RBM38, AP1B1, CMTM7, NIBAN3, THBD, SETD2, PRRC2C, ITM2B, TNFAIP3, JAKMIP1, IK, UTRN, KRABD5, MGAT4B, SCIMP, TLX1, PFDN5, CCDC9, KDM6B, POU2F1, TXLNA, BRWD3, XPO5, CD36, ABHD3, ATG16L1, LDB2, TMCC1, PTPRA, CNOT11, SNRNP70, TMBIM1, RAB5C, LY9, TOMM20, KIF13B, AZI2, TUBA4A, CEP131, NOTCH3, ANKRD13D, LGALS9, TNFRSF13B, CINP, CUTA, EIF2B1, THAP8, TRANK1, TENT4B, IFI27, THAP5, GDPD2, EIF4A1, CCR1, ARHGAP4, SNRPD3, DOK3, TGFB1, UXS1, FN1, AK1, GSTP1, SCN11A, BTBD1, NOS3, BSCL2, SMCHD1, JADE1, VMP1, MLF2, MFSD6, CD44, NNT, CTDP1, GSTM1, CHP1, YBX3, PRR3, CCP110, EIF4EBP2, GAA, CLEC16A, POU5F1, SMC4, HLA-DPA1, FBXL4, ARID2, RENBP, SUSD6, PACSIN2, MDFIC, AP1G2, EIF4B, TAP1, HIGD2A, IRF2BP2, PILRB, PTCHD3, VCPIP1, DENND5A, SLC7A7, EXOSC6, RBPMS, PARVG, NOTCH2NLA, ZFHX3, CYYR1, C5AR2, YWHAH, CUTC, PLEKHG2, DELE1, BNIP2, MT1G, ARRB2, EEF1A1, THEMIS, RBM17, CAMLG, S100A9, CDC42EP3, PDSS2, SP140, TCAIM, EPS15, HAPLN3, CCNDBP1, P4HB, TRAPPC12, PILRA, TRAF5, MS4A6A, ACTR5, RRAS, SELENOP, ERBIN, HERPUD2, KIAA0753, FLII, TNIP1, TM4SF1, MSANTD2, HHEX, NEMP1, NBPF15, DOCK8, SNRPD1, OGT, CDC23, PSMD3, ARHGDIB, MYCBP2, FAM193A, RB1CC1, EEA1, DRAP1, ADK, NIPSNAP2, ACTB, UTP20, PIH1D1, PDXDC1, CCDC92, BRI3, ZC3H14, ENAH, IVD, PAFAH1B1, PDLIM1, KIFAP3, RNF122, NUCLEOLIN, ITFG2, PCED1B, IQCB1, PPP1R13B, SLFN12, KLHL12, SHANK3, EFCAB14, RAB37, MAGI1, MYOZ2, OSBPL8, RAI14, PRRC2A, C1QB, IFIT2, MDN1, MYL9, EHMT1, ESRRA, KIR2DS1, F2R, APBA1, CHCHD3, SMG7, DDX47, COG2, HCST, MUC4, HMCN1, MTM1, C11orf24, RBL2, LAMA5, MCEMP1, SH3BGRL, WDR72, ATRN, MAP4K1, CXCL11, KMT2C, FGG, PCF11, ALOX5, RBM23, CXCL14, PLEKHO1, TINAGL1, HCLS1, VIRMA, NPIPB3, LAMP1, PLXNB2, HAUS3, UCP2, ZSCAN12, ALPL, SPTB, PIAS3, PTK2, PDCD6, ZNF366, PINK1, PIK3AP1, AARSD1, HSPA4, COL15A1, FOXJ2, DDX3Y, PLPBP, HEXIM1, BCOR, LRPPRC, MOAP1, TMEM183A, FAM111A, KYNU, KATNIP, WIPF1, RMDN2, METTL23, XIAP, NOTCH1, SLC30A9, ZNF431, PI4KA, NHSL2, SELENOH, DTNA, EDEM1, SRP68, PTP4A3, GTF3C1, CREBBP, RIN3, CEP250, PEPD, DPP4, ADNP, PCBP2, EGFR, PARP1
Column: Table_1.xlsx-KHPPI-Unnamed_2
Caption: of predicted KHPPI (both filtered and raw) along with fitness data are provided in **Supplementary Tables 1**  Click here for additional data file

Paper: PMC7930833 (part 1 of 2)
